Paper: PMC11790342
Source: Rummagene, which extracts columns of genes from supplementary tables. Genes are given as human symbols even where the study used another organism, and not in the table's order.

Column: main.nxml-Supplemental_Table_3-Gene_symbol
Genes (6): ANGPT2, SERTAD4, ASB2, NFASC, CA1, CXCL1

Column: mmc4.xlsx-1-Supplemental_Table_5_The_MOMI_data_vs_Kheterpal_et_al
Genes (19): NDRG2, EDA2R, NFASC, CXCL1, KISS1, ASB2, SIRPB1, DHRS9, DSEL, L1CAM, HCAR2, FZD10, MT2A, ATP8A2, CA1, SLC1A2, IER3, GAS1, C11orf96
